Paper: PMC11217618
Source: Rummagene, which extracts columns of genes from supplementary tables. Genes are given as human symbols even where the study used another organism, and not in the table's order.

Column: mmc2.xlsx-Sheet1-Supplemental_Table_S1_Genes_and_targeted_sequences_in_CRIPSR_Screen; mmc3.xlsx-Sheet1-Supplemental_Table_S2_Data_fold_change_in_infectivity_in_all_experiments
Genes (140): DNM2, PIP5K1A, RAB3C, CLTC, AP4E1, AP1B1, RAB7B, SNAP91, ATG12, CDC42, HIP1R, MAP1LC3A, VAMP2, ARF1, RAB5B, RAB8B, CIB3, EPN2, ARFIP2, STAU1, RAB6B, ERC1, DNM1, ATM, RAB8A, RAB3D, ARPC1B, RAB3A, DIAPH1, VPS36, BIN1, RAB1A, ARPC4, ITSN2, NEDD4, CAV3, SYNJ2, RAB11FIP5, PAK1, ITSN1, ARRB1, CLTA, SAR1A, IP6K3, CAV1, ACTR2, EFS, AP3D1, AP2A1, RAB4A, LIMK1, SYNJ1, EEA1, MAP4K2, CFL1, MAPK8IP3, RAB6A, FYN, RAB4B, RAB5A, EPS15, ARPC2, SH3GLB2, CLTB, PACSIN1, WAS, VAV2, EZR, GIT1, AP2B1, ARF6, SNX2, NSF, MAPK8IP1, SEC13, CBLB, PI4KA, PDCD6IP, TSG101, RAB11B, CIB1, ARPC5, GORASP1, PACSIN3, ASAP2, PIK3CG, RAB2A, DAB2, ARRB2, VAPA, ATP6V0A1, SH3GLB1, EPN1, RAB3B, ROCK1, EPS15L1, SYT1, NEDD4L, RAC1, EPN3, WASF1, PICALM, BECN1, AP2A2, RAB5C, CAV2, VAMP1, HIP1, ADAM10, CLINT1, RAB11A, MAPK8IP2, WASF3, ROCK2, VPS4A, SNX1, GRB2, PIK3C2G, DNM3, AMPH, RAB29, VCP, ARPC3, CIB2, CLTCL1, HGS, CAMK1, CBL, RHOA, AP2M1, VAPB, AP1M1, ACTR3, SYT2, CYTH3, AP1M2, COPA, WASF2, CBLC, TNIK
